Paper: PMC11900948
Source: Rummagene, which extracts columns of genes from supplementary tables. Genes are given as human symbols even where the study used another organism, and not in the table's order.

Column: ijms-26-02153.nxml-Table_2-Gene
Genes (5): BMP4 FABP4 FTO KLF5 YTHDF2
